Source: Rummagene, which extracts columns of genes from supplementary tables. Genes are given as human symbols even where the study used another organism, and not in the table's order.

Genes (15): RPA3 IDH2 FLNB HIBCH PPIA TSLIG3B FDPS SUCLG2 CYP51A1 NUP155 DARS2 ERLIN2 KPNA2 AMOT MAP2K2
Column: 18_2022_4372_MOESM1_ESM.docx-0-Gene_name
Caption: Supplementary file1 (DOCX 807 KB)

Genes (10): DLST SDHA ALDH2 PDHA1 IDH2 ACO2 SLC25A11 ACADM DECR1 PDHB
Column: 18_2022_4372_MOESM1_ESM.docx-1-Gene_name
Caption: Supplementary file1 (DOCX 807 KB)

Paper: PMC9259533
